Paper: PMC10775785
Source: Rummagene, which extracts columns of genes from supplementary tables. Genes are given as human symbols even where the study used another organism, and not in the table's order.

Column: FTB-61-430.nxml--Medium
Caption: In this work, fed-batch fermentations were performed with the media (carbon sources) listed in **Table 1**  Composition of media used for the cultivation of baker´s yeastMolassesF1F2F3F4F5F6F7F8F9F10F11
Genes (9): ATP5PF, F10, F11, F2, F3, F5, F7, F8, F9
